Paper: PMC9107423
Gene lists read by software from the paper's tables and supplementary files (Rummagene). Names were converted to human gene symbols, whatever the organism studied; row order is not kept.

Column: 401_2022_2424_MOESM3_ESM.xlsx-DE_genes-Gene
Caption: Supplementary file3 (XLSX 170 KB)
Genes (75): OPLAH, MYORG, GCK, ENAM, SCG2, CRACR2B, SLFNL1, NFKB2, GSX1, ARPP21, SLC2A8, WFDC1, HSF5, NR5A2, CADM2, TNFRSF10D, DCAF4L1, EGF, OR1A1, MUC16, SLC10A4, TAC3, SEMA3D, ABCC3, ABRACL, TMEM184B, COL11A1, SKIDA1, SERAC1, ALPK2, PICK1, LHX3, KCNS2, CCDC61, LOXL1, FOXG1, MEOX2, SPSB1, IL17F, MYBL1, PRSS36, LRRN3, TMPRSS11D, HACD1, REG3A, RBPMS2, FSTL4, SOX6, ZDHHC23, LIMS1, GUCY2C, H2AP, IL21, SNTG2, SI, LOXL2, FLNB, NIPAL2, SST, KRT40, CCDC172, RGL4, CHST6, SALL1, AP1S3, LBP, PLIN1, KIAA0825, SOWAHA, SERPINE1, BDKRB1, MALT1, CD300LG, TMEM131L, DGKH

Column: 401_2022_2424_MOESM3_ESM.xlsx-DE_genes-Gene_1
Caption: Supplementary file3 (XLSX 170 KB)
Genes (56): ADGRF1, CSN1S1, JAKMIP3, KRTAP4-1, LYPD3, SORCS1, ABCG5, RFPL1, NEUROD6, TLX3, DEFB123, BHLHE23, CASQ2, CACNA1H, LGSN, PMCH, GPR22, LILRB5, RGS9BP, FGF3, TEX29, KCNJ9, PBOV1, IFNA21, FGF16, KCNK15, CACNG3, CCDC24, KCNK9, LIPJ, SLC13A1, RNF212, COX8C, H2BC1, BICDL1, ART3, GARIN1A, RHBDL1, RIPPLY2, CRYBA4, DEFB108B, IFNA7, HAPLN2, DMBX1, ASPG, PRR15, CDRT15L2, CCDC141, ZNF705G, ERMN, SGCZ, ITGB6, CYP2A13, KCTD16, WFDC3, IKZF3

Column: 401_2022_2424_MOESM3_ESM.xlsx-DE_genes-Gene_2
Caption: Supplementary file3 (XLSX 170 KB)
Genes (67): SSTR1, FOXA1, DUSP21, GRIA4, TAS2R45, LENEP, FOXA2, CAMK2A, TAS2R13, SLC38A4, NPC1L1, CCBE1, ZNF208, TKTL1, SLC12A1, TEX12, OR2L2, CDH13, TAFA4, MGAM, ALDH1A2, CNPY1, TFAP2B, OPRK1, SPINK7, SYNPR, EN2, GRM7, NKAIN4, GNAO1, FRRS1, CDH8, RIT2, CCDC85A, SCARA5, BMP2, MAL2, CRLF1, HS3ST1, CBLN4, EFCAB12, GAGE1, EBF3, MARVELD3, RSPO2, MMP20, NRG4, GRIK1, EFCC1, POU6F2, MYLK3, LDHAL6A, ANKRD31, UNC13C, RGS9, SLC18A1, ABCA13, HSD3B2, PTGFR, TNFRSF11B, CFAP100, TWIST2, TMEM232, RERG, CNTN3, APOC3, HS3ST3A1
